Paper: PMC10572284
Gene lists read by software from the paper's tables and supplementary files (Rummagene). Names were converted to human gene symbols, whatever the organism studied; row order is not kept.

Column: ijms-24-14463.nxml--Gene_ID; ijms-24-14463.nxml--Symbol
Caption: determine which genes are differentially expressed 3–5 years post kidney transplantation. Table 1 and **Table 2**  Genes with differential expression (adjusted p-value < 0.01) between donor-stimulated alloreactive T cells within cluster 1 from before (pre_don) to 3–5 years after transplant (post_don)BZW2EIF5APMAIP1NFKBIAPA2G4TNFRSF25TNFRSF9IL15RASAT1CYCSPWP1WDR36GADD45ASLC25A39TAPBPPTPN1CHAC2PNO1GRWD1
Genes (19): BZW2 CHAC2 CYCS EIF5A GADD45A GRWD1 IL15RA NFKBIA PA2G4 PMAIP1 PNO1 PTPN1 PWP1 SAT1 SLC25A39 TAPBP TNFRSF25 TNFRSF9 WDR36
